Source: Rummagene, which extracts columns of genes from supplementary tables. Genes are given as human symbols even where the study used another organism, and not in the table's order.

Genes (9): CCDC63 CFAP298 DAB1 DLGAP2 DNAAF1 DNAAF10 ODAD3 RUVBL1 RUVBL2
Column: mbc-30-1834.nxml--Chlamydomonas
Caption: to be required for their stable assembly in cytoplasm are both many and varied (**Table 1**)  Known cytoplasmic factors needed for axonemal dynein assembly–––LRRC56CCDC151DNAAF2DNAAF4PIH1D3LRRC6ZMYND10CFAP298PIH1D2DNAAF1WDR92DNAAF3SPAG1DNAAF5RUVBL1RUVBL2

Genes (16): CFAP298 DNAAF1 DNAAF10 DNAAF11 DNAAF2 DNAAF3 DNAAF4 DNAAF5 DNAAF6 LRRC56 ODAD3 PIH1D2 RUVBL1 RUVBL2 SPAG1 ZMYND10
Column: mbc-30-1834.nxml--Human_gene_name

Paper: PMC6727741
